Gene lists read by software from the paper's tables and supplementary files (Rummagene). Names were converted to human gene symbols, whatever the organism studied; row order is not kept.

Genes (6): DRD3, MAOB, DRD4, COMT, MAOA, DRD2
Column: v1.xml-Table_1-Gene_Symbol

Paper: PMC4474751
